Source: Rummagene, which extracts columns of genes from supplementary tables. Genes are given as human symbols even where the study used another organism, and not in the table's order.

Genes (6): TNFRSF17 MUC1 CD274 CD19 CD7 CD33
Column: cancers-17-01968.nxml-Table_1-Target_Antigen

Paper: PMC12191011
